Gene lists read by software from the paper's tables and supplementary files (Rummagene). Names were converted to human gene symbols, whatever the organism studied; row order is not kept.

Genes (12): HDAC9 PITPNC1 SLC6A12 HERC2 CTNNA3 PRKCA NPAS3 ZBTB16 ATF3 KCND3 CDH17 TACR1
Column: v1.xml-Table_III-Genes_Selected_for_Sequencing

Paper: PMC13051369
